Gene lists read by software from the paper's tables and supplementary files (Rummagene). Names were converted to human gene symbols, whatever the organism studied; row order is not kept.

Genes (10): FGF8, IGF1, VEGFA, FGF4, FGF2, FGF9, CNTF, GDNF, HGF, EGF
Column: fnins-15-678454.nxml--Growth_factor
Caption: the direct effects of these growth factors on axon extension of cultured primary neurons (**Table 1**)  Growth factors have a wide variety of effects on the morphogenesis of developing neuronsCNTFEGFNrg-1Nrg-2Nrg-3Nrg-4FGF2FGF4FGF8FGF9GDNFHGFIGFVEGFVEGF164

Paper: PMC8175860
